Source: Rummagene, which extracts columns of genes from supplementary tables. Genes are given as human symbols even where the study used another organism, and not in the table's order.

Genes (25): GSK3A, MERTK, IRAK4, NUAK1, YES1, GSK3B, FLT3, PDGFRA, LRRK2, PIK3CB, PRKDC, PDGFRB, MARK1, LYN, CHEK1, IRAK1, KIT, FGFR1, RET, PTK2, SRC, CAMKK2, MAP2K2, EGFR, MAP2K1
Column: v1.xml-Table_1-siRNA

Paper: PMC6606352
